Paper: PMC6001640
Gene lists read by software from the paper's tables and supplementary files (Rummagene). Names were converted to human gene symbols, whatever the organism studied; row order is not kept.

Column: AJT-18-1370-s001.docx-0-Gene_Name_d
Caption: transplantation centers in the United Kingdom and the Republic of Ireland (listed in Table **S2**)  Click here for additional data file
Genes (9): COL14A1 COLEC10 DEPTOR DSCC1 ENPP2 MAL2 MRPL13 MTBP TAF2
